Paper: PMC11967835
Source: Rummagene, which extracts columns of genes from supplementary tables. Genes are given as human symbols even where the study used another organism, and not in the table's order.

Column: ADVS-12-2401956-s001.pdf-19-antibody
Genes (7): ALB, CAV1, CAVIN1, CAVIN2, MUC1, MUC4, NT5E
